Paper: PMC9208365
Source: Rummagene, which extracts columns of genes from supplementary tables. Genes are given as human symbols even where the study used another organism, and not in the table's order.

Column: v1.xml-Table_2-Symbol
Genes (15): SORL1, TMT1A, KAT2B, LMO3, SCN4A, TPRG1, IMP3, SYNGR1, ISCU, NFIA, B3GALT1, TAC1, ARGLU1, MYOC, PDZD8

Column: v1.xml-Table_3-Symbol
Genes (30): PLAUR, CPNE8, FNIP2, HILPDA, RCAN1, SEL1L, PDK1, PDGFA, RAB29, PTGES, ACKR3, VEGFA, SGK1, GUCA1A, ANGPTL4, THBS3, WDR41, BHLHE40, TNFAIP6, IFITM3, TREM1, NDRG1, SERPINE1, C1GALT1, ERO1A, ENO2, IER3, ARRDC3, VMP1, KDM3A
